Paper: PMC9050705
Source: Rummagene, which extracts columns of genes from supplementary tables. Genes are given as human symbols even where the study used another organism, and not in the table's order.

Column: 41398_2022_Article_1942.nxml--Gene
Caption: × 10 or greater (94.1% at ≥20×). After taking a series of quality controls, 108,81**3**  Gene-based association results in the whole exome sequencing analysesMAP2K3C20orf194CCDC188FAM182BFOXP1NHLRC2CDK11BGPR12ATOH8CNTLN
Genes (9): CCDC188, GPR12, CDK11B, FOXP1, ATOH8, CNTLN, NHLRC2, DNAAF9, MAP2K3

Column: 41398_2022_1942_MOESM1_ESM.docx-0-Gene
Caption: gene symbols, and the nonintergenic variants with gene symbols were listed in Supplementary Table **S1**  Supplementary materials
Genes (21): MINAR1, ADAMTSL1, BMERB1, SDK2, STK24, SERINC2, PALM2AKAP2, FAM163A, PRMT3, SKAP1, ZNF385B, HTATIP2, RACK1, CEP135, WFDC2, KAZN, ASIC2, PIGT, KRT40, SGCZ, CCDC122

Column: 41398_2022_1942_MOESM1_ESM.docx-1-Gene
Caption: gene symbols, and the nonintergenic variants with gene symbols were listed in Supplementary Table **S1**  Supplementary materials
Genes (7): DOCK5, PRMT3, SGCZ, GRM7, HTATIP2, USP48, PALM2AKAP2
